Gene lists read by software from the paper's tables and supplementary files (Rummagene). Names were converted to human gene symbols, whatever the organism studied; row order is not kept.

Genes (6): STS CFD ERMAP MGAM MCAT TFF2
Column: microorganisms-09-00881.nxml--State
Caption: management and technical levels. The main characteristics of the evaluated herds are presented in **Table 1**  Characteristics of the evaluated swine herds according to state, herd size, Mycoplasma hyopneumoniae positivity, and biosecurity levelDFPRMGMTRSGOSCESSP

Paper: PMC8074920
